Source: Rummagene, which extracts columns of genes from supplementary tables. Genes are given as human symbols even where the study used another organism, and not in the table's order.

Genes (17): FAU, HTR1E, RPS13, RPS15, RPS16, RPS17, RPS18, RPS19, RPS20, RPS21, RPS23, RPS24, RPS25, RPS26, RPS27, RPS28, RPS29
Column: sj-pdf-1-jgp-10.1177_08919887261435186.pdf-8-S37

Paper: PMC13623202
